Paper: PMC11042863
Source: Rummagene, which extracts columns of genes from supplementary tables. Genes are given as human symbols even where the study used another organism, and not in the table's order.

Column: tjb-48-01-024.nxml-Table-Genes
Genes (20): FTO, RBM15, ALKBH5, IGF2BP1, HNRNPA2B1, YTHDF2, PRRC2A, METTL3, FMR1, YTHDC2, WTAP, IGF2BP2, METTL14, RBMX, YTHDF1, HNRNPC, YTHDC1, YTHDF3, GAPDH, IGF2BP3
